Paper: PMC10631348
Gene lists read by software from the paper's tables and supplementary files (Rummagene). Names were converted to human gene symbols, whatever the organism studied; row order is not kept.

Column: WJCO-14-409.nxml--Unnamed_1
Caption: is observed that the expression of these three genes is heterogeneous among patients. Table **3**  Mutations identified in the n = 26 patients included in the final analysis through massive genomic sequencing using the TumorSec panelTSC2MissenseKRASTP53BRCA2NonsenseFrameshift (deletion)PTENFrameshift (insertion)NRAS
Genes (6): BRCA2, KRAS, NRAS, PTEN, TP53, TSC2
